Paper: PMC1665458
Source: Rummagene, which extracts columns of genes from supplementary tables. Genes are given as human symbols even where the study used another organism, and not in the table's order.

Column: 1476-4598-5-64.nxml--Symbol
Caption: we identified by mass spectrometry with p value < 0.05 are listed in Table **2**  Annotation of proteins which were significantly altered in ccRCC as compared to norml tissueACY1ASSAGMATBHMTGATMCLIC1PRDX1GSTO2ECHS1PCK2AKR1A1ALDOBENO2GAPDHLDHAPKM2SUCLG1FABP7ANXA4ANXA5ACAT1HSPD1HSPB1HSPCBCSTBPSME2CALB1TBB2ATP5DATP5HHINT1
Genes (30): ENO2, PSME2, ACY1, ATP5PD, HSPD1, ALDOB, GATM, ECHS1, PCK2, LDHA, HSP90AB1, BHMT, CALB1, ASS1, ACAT1, FABP7, HSPB1, HINT1, CLIC1, GAPDH, AGMAT, SUCLG1, ATP5F1D, GSTO2, PRDX1, PKM, ANXA5, CSTB, ANXA4, AKR1A1
